Paper: PMC11469127
Gene lists read by software from the paper's tables and supplementary files (Rummagene). Names were converted to human gene symbols, whatever the organism studied; row order is not kept.

Column: ADHM-11-2100684-s002.xlsx-Supplementary_Table_2-Unnamed_1
Genes (67): ABL1, ABL2, ALK, AXL, BLK, BMX, BTK, CSF1R, CSK, EGFR, EPHA1, EPHA2, EPHA3, EPHA4, EPHA5, EPHA8, EPHB2, EPHB4, ERBB2, ERBB3, ERBB4, FER, FES, FGFR1, FGFR2, FGFR3, FGFR4, FGR, FLT1, FLT3, FLT4, FRK, FYN, HCK, IGF1R, INSR, INSRR, ITK, JAK1, JAK2, KDR, KIT, LCK, LMTK1, LTK, LYN, MATK, MERTK, MET, NTRK2, NTRK3, PDGFRA, PDGFRB, PTK2, PTK2B, PTK6, PTK7, RET, RYK, SRC, SRMS, SYK, TEC, TXK, TYRO3, YES1, ZAP70
